Gene lists read by software from the paper's tables and supplementary files (Rummagene). Names were converted to human gene symbols, whatever the organism studied; row order is not kept.

Genes (47): CENPW IL2RA CD69 SMARCE1 CD226 INS CLEC16A SH2B3 IKZF3 CCR7 FUT2 RNLS CTLA4 IKZF1 PRKCQ ERBB3 COBL HORMAD2 UBASH3A GPR183 PRKD2 ORMDL3 BCAR1 TYK2 STX4 GLIS3 SIRPG TNFAIP3 CTSH DEXI IL27 IL10 ZDHHC17 PTPN22 IFIH1 C1QTNF6 IL7R RAC2 GAB3 SKAP2 RASGRP1 GSDMB CTRB1 BACH2 ZFP36L1 CCR5 PTPN2
Column: fendo-11-00119.nxml--Candidate_gene
Caption: note, more than 60% of these candidate genes are expressed in islets and beta-cells (**Table 1**)  Candidate T1DM genes expressed in isletsBACH2BCAR1CCR5CCR7CD226CD69CENPWCLEC16ACOBLCTLA4CTRB1CTSHC1QTNF6DEXIERBB3FUT2GAB3GLIS3GPR183GSDMBHIP14HLAHORMAD2IFIH1IKZF1IKZF3ILZF4IL2-IL21IL2RAIL7RIL10IL-27INSLMQ7ORMDL3PRKD2PRKCQPTPN2PTPN22RAC2RASGRP1RNLSSH2B3SIRPGSKAP2SMARCE1STX4TNFAIP3TYK2UBASH3AZFP36L1

Paper: PMC7080653
